Paper: PMC4267635
Source: Rummagene, which extracts columns of genes from supplementary tables. Genes are given as human symbols even where the study used another organism, and not in the table's order.

Column: gku1186.nxml--Wnt_target_gene
Caption: on transcription. The great majority (94%) of the 733 genes that changed expression after **2**  Known Wnt target genes that were downregulated and annotated ChIP-seq peaksASCL2AXIN2BMP4CDX2DKK1FZD7JAG1LGR5MYCPITX2PPIFSGK1SOX4SOX9SP5TBX3TCF4
Genes (17): BMP4, JAG1, SP5, TCF4, LGR5, PPIF, SGK1, DKK1, AXIN2, FZD7, ASCL2, SOX4, MYC, CDX2, SOX9, TBX3, PITX2

Column: supp_gku1186_nar-00699-x-2014-File014.xlsx-2_hours-Peaks_from_2hrs_dnTCF1EWT_pooled_ChIP-seq_annotated_to
Caption: SUPPLEMENTARY DATA
Genes (86): HNRNPA0, H2BC17, DUSP6, PELO, PHLDA1, H2AC20, KLF4, ID2, TBX3, CDKN2AIP, ARL4C, ZBTB10, BMP4, PIGY, CXCL5, RASSF10, AXIN2, PEBP1, H2BC12, TRIB2, CEBPD, WDR74, TMEM177, ENC1, MYC, NEDD9, NFKBIE, CDX2, AMIGO2, IER5, GASK1B, PMAIP1, RPL36, BAMBI, DACT1, AREG, MRPL17, DKK1, SOWAHB, INHBB, DMAC1, IRF2BP2, EDN1, CCDC59, THBS1, RHOB, SEPHS2, PNRC2, SOX9, RND3, USP38, ZIC2, SGK1, CXCL8, JAG1, PDCD2, TGIF1, LRATD1, H2BC15, NSMCE3, H2AC25, ZBED5, MARCKSL1, SP5, TENT5A, ATXN7L3B, B3GNT5, PLK2, RAB20, SMAD7, SPRY1, H4C12, PKDCC, GADD45B, SAP18, AHR, SLC30A1, H4C11, H2BC9, SOX4, APLN, PITX2, TM4SF1, SPRY2, TNFAIP3, FZD7

Column: supp_gku1186_nar-00699-x-2014-File014.xlsx-9_hours-Peaks_from_9hrs_dnTCF1EWT_pooled_ChIP-seq_annotated
Caption: SUPPLEMENTARY DATA
Genes (109): CCDC71L, SMAD7, WNT10A, SEPHS2, SGK1, RAN, EIF1, FKBPL, ENC1, CCND3, AMIGO2, JAG1, TULP1, TSC22D1, TMEM177, DACT1, TBX3, SOX9, ZIC2, H3C7, MRPL36, TMEM70, TGIF1, TRIB1, B3GNT5, CDX2, RPL37A, SPRY2, PRMT6, TACSTD2, SLC30A1, PCNA, GADD45B, PHLDA2, PIM3, ARF6, APLN, NSMCE3, SOX4, PIGY, ARL4C, H4C2, WDR74, CLDN4, CITED2, TCF4, FTL, LRATD1, BIRC3, WNT5B, AXIN2, H1-2, AREG, PELO, CHCHD2, SPRY1, H3C11, H2BC11, SP5, PMAIP1, RAB27B, RAB20, DDX28, KLF4, DUSP6, BMP4, CDKN2AIP, GSPT2, PITX2, MARS2, H4C16, EEF1A1, DIPK2A, USP38, HOXA11, ID2, H2BC18, DMAC1, PCBP1, RND3, SLC24A2, RPL24, IRF2BP2, PKDCC, H4C11, NFKBIA, MYC, HES1, PEBP1, BAMBI, FZD7, SOWAHB, EIF4A2, EDN1, ABT1, GADD45A, KLHL31, PNRC2, EPOP, PHLDA1, RPUSD2, KCNK5, CCDC59, CEBPD, FEM1A, H4C12, SNRPB, ZBTB10, RHOB

Column: supp_gku1186_nar-00699-x-2014-File011.xlsx-WT_0hrs-Gene_Name
Caption: SUPPLEMENTARY DATA
Genes (1347): ZMYND11, HTR4, LRRFIP1, UBR2, BANF2, PTGFRN, PSMA8, KAT6B, FBXO28, TPD52L3, C4BPA, TMEM181, FOXI3, ZIM3, TNPO1, CCDC63, PDE5A, TMEM130, ABLIM3, FADD, ARFGEF2, ZNF621, FLRT2, TCFL5, SFI1, KRTAP6-2, HHIPL1, EBF2, PGAP1, CPM, PLOD2, DPY19L2, MASTL, ADORA2B, GPR6, NREP, MRPL37, PGBD3, ARHGAP8, FRMD4A, ADAMTS7, SYPL1, RSRC1, CCDC196, SSR1, OR13D1, RPTOR, GRAMD4, SEMA6A, C5orf47, TMEM242, FEM1C, C3, FOXP1, SOX2, SPIDR, SAR1B, SH3PXD2B, MRPL33, ANKRD55, PRDM13, IGFBP2, PKHD1L1, CT83, QTRT2, IP6K1, MAB21L2, CFTR, ECPAS, MBL2, CA8, PLXNA4, PRP4K, ERAP2, PTP4A1, SMIM14, TGFBR2, SORCS1, CD74, MID1, OR4C16, TP53INP2, TUT1, ZBTB14, CASP8, TMEM132B, NLGN4Y, GREM2, BHLHA15, CDH13, CLINT1, RIMBP2, SDHAF3, CYP4F11, EXOC3L2, CDK17, KRTAP5-5, CDC42EP2, SETMAR, ALK, E2F3, CFAP418, CSTPP1, MYOM2, MTMR12, PCDH15, S100B, TCF3, CDH8, PDIA4, ATP6V1H, PAPOLB, DTNBP1, NR3C2, FAM181B, OTUD4, DNAJC19, SELENON, TUBGCP3, SLC15A1, RPA4, PKD1L3, THAP11, PPP1R1C, ABCC4, SIPA1L2, G2E3, RND2, CDC14B, PIK3R6, CDK15, STH, COL18A1, ELF5, SFXN1, NMUR2, PLEK, KCND2, ZPLD1, EFNB2, PAX7, AP2A1, PTPRS, MRPL4, RLN3, IRF2BPL, ALDH16A1, ST6GALNAC1, RGS8, TRABD2A, ODAPH, TMEM65, IGSF21, ITIH5, ERC2, RFT1, JUN, NTM, RARS1, TMTC1, MAP3K7CL, REEP5, ANOS1, LRP5, COPS2, JPH1, AGTPBP1, GPR32, TFRC, LAPTM4A, ADCK1, MICU1, TRPM2, SOD2, TLR4, ETS1, SPMAP2, STOML3, RPL13, PDZK1, ZBTB7C, ITM2B, DCAF4L2, BOD1, LRCH3, PTGS1, CSMD3, TNMD, ADAMTS12, EPHB3, RAG2, PLCXD1, RPL31, SIAH1, RAD23B, CYP4F22, TWSG1, ZNF525, OR2Z1, NUP210L, GXYLT1, MGMT, COX6C, TRPC4AP, ANKRD30BL, HNRNPF, MTSS1, ITGA6, SLC7A14, RIOK2, MMADHC, GAD1, STRIP2, KCTD7, RGS3, CD80, H3-5, DAB2, PMFBP1, MLLT10, ATXN10, FXYD5, CTIF, TGM3, CLPB, HUNK, LGMN, IFT52, RILPL2, KREMEN1, FAM184B, PCM1, PKHD1, KIAA0930, FIGN, XK, RIMKLB, RIT2, PPP1R9A, RMND5B, UGP2, CDPF1, GABRG1, CD200R1L, RBM6, F13A1, RHBG, NTRK2, ESRP2, HTR1E, RAB31, TM4SF19, WASF3, ZNF704, ADGRG7, PTPRT, TECTB, HBQ1, MUC17, GRIP1, KLF5, PCCA, SHOX, AMBRA1, C10orf90, RPS6KA2, ZMAT4, PACRGL, ATP6V1C2, ARL4A, GNAI1, ENOSF1, MIS18BP1, STK38L, SLCO2B1, LEKR1, PAPSS1, FCGR2A, VSIG10L, COL8A1, CIART, ANO2, PLVAP, GOLGA3, PPFIBP2, RABGAP1L, SLC2A12, MYO6, IKBKB, MAN1A2, TMEM182, NRG4, CNTNAP1, ZBTB20, HEXD, SIGLEC15, QKI, PRSS21, HIC2, PRDX4, IRF5, TSPYL5, MYLIP, MYOZ2, ANGPTL7, GALNT17, SCAF4, SPDYE8, KCNK2, PEX14, TRIM56, CHRNA9, CHRM3, IDH2, GFRA1, KAT6A, MTUS2, ITM2A, ZNF860, BTNL9, FAM110A, PTHLH, ABI3BP, GLS, EPS15L1, GALNT7, PCMT1, CDKAL1, COL12A1, TTYH3, TAMALIN, ADGRL2, ANGPT2, BAIAP2L2, ROCK1, TTC12, COL9A2, GMPS, SCAF8, KLRF2, CEP135, DOC2B, SLC30A1, VPS37C, RBPJ, ZNF277, PRM1, POU5F1B, REG3G, AGBL1, CDH2, PARD3B, KIF5B, PLPPR1, SPMIP3, PTPRD, BRI3BP, PRRC1, ELP1, CREB5, RBFOX1, CDH10, PERP, TEX29, CABS1, FMN2, SMOC2, IGF2BP1, TNS3, DRD4, CCDC121, CYP4F8, MEDAG, GCNT2, TTC28, NRARP, KCNU1, CDH12, SND1, EDIL3, RAB32, GLOD5, KIDINS220, GLUD2, CXCR1, ZKSCAN2, MAPRE3, PIGK, ATRNL1, DACH1, CBLL2, MCPH1, BMPR2, DDX53, RGS6, ZNF98, SCRN3, TENM2, EPCAM, PDE7A, MARCKS, HRC, MAP4, VIPR2, NANOS1, PRUNE2, CHML, CENPW, MGAT4C, SLC22A23, CABYR, PRCC, SEC61B, AP3S2, PPP2R3B, DRD5, SPHKAP, MB21D2, GALNTL5, MPDZ, VAPA, ZIC3, CSNK1G3, TSHB, TMEM174, ZNF674, RNF212, MEF2B, TRPC7, LYZL2, STMN1, NXN, ADGRL4, FBN2, EDEM2, SLC4A1, LHFPL2, STRA8, TMEM11, HEYL, TCF12, DPEP1, TENM4, ZC3HC1, KCNV1, KCTD3, OAZ2, SOX6, SOD3, HPCAL4, DIAPH2, TCIM, OR4C45, ANO4, SH3BP5, PDHB, NLGN1, ZNF438, EPHB1, NPAS3, MMEL1, DLG2, HFM1, ODF2L, SGSM1, RFXAP, ANGPTL3, HMCN1, NF2, HENMT1, GRIN2A, COL23A1, SYT1, MGAT5, LARP4B, NXPH1, DRD1, MMP17, VPS26C, CRYAA, RASSF9, HNF4G, LMO4, CD2, STK39, EXOC4, IRX1, GPR34, LRFN5, RALGAPB, FSCB, MEOX2, HAS2, NPLOC4, OLFM1, SPRY1, RAPGEF2, CTNNA3, ADCY9, ESRRG, TRIM51G, CNTNAP5, ANKFY1, TNIK, FFAR4, GUCY1A2, ASZ1, DDX6, TMEM255B, TPTE, MEOX1, ANKRD50, EFNB3, CHADL, SEMA4B, WDR89, KCNJ2, WDR19, VAT1L, FAM221A, GRM4, CRACD, SLC2A10, TMEM63C, CA1, RCL1, LRRTM1, DHRSX, CACNG5, KCTD16, HACE1, BCLAF3, FNBP1, KMT5B, CCNH, SAMD1, SMIM29, FOXL1, DCSTAMP, PRICKLE1, RALY, GABRA4, C12orf42, NRG1, RBBP6, GATAD2A, AKAIN1, LAMA2, STAC2, BIRC5, MMAB, PYDC2, NRG3, FGFR4, ZIC1, CUL9, FZD8, FRMD4B, FRMD6, CD82, USP9X, KCNIP4, CAMLG, GSS, HRH2, DGKB, YBEY, CDC42BPB, CD226, EPC1, ONECUT1, CTSL, ARNT2, MYCN, STK10, LYPD1, LUZP4, AKR1A1, GPR151, STAT3, BLOC1S4, PRPS2, PHF20, SIM2, PACRG, TMEM17, HYDIN, PI4KA, RMP64, MIS18A, HINT1, CYRIA, SPP2, DPP6, KDM6A, ACO1, DDX28, DCHS2, SP3, TMEM87B, GYPC, MUC5B, ATG10, SPRY2, TMPRSS15, UCKL1, COX7A2L, TARS3, TPX2, SDK1, CWH43, SHISA2, FOXN3, RMI2, ABL2, DENND4A, TOLLIP, COQ8A, RELB, LAMA3, CLMN, KRTAP6-1, SLC6A1, TOPBP1, TBX3, SGK1, PPIB, KDM3A, TERF1, MN1, GARIN3, SGO1, GARRE1, SLC30A6, CCL11, ANK1, CALHM5, SIRT5, PUS1, PCDH7, PYROXD1, ADD3, RIPOR2, SNX9, CPXCR1, TFCP2L1, VPS13C, RBM20, TPBG, PPP4R3C, RNF11, AXIN2, STMN4, SYNM, USP50, VEGFC, WDR45B, ARHGEF5, PHLPP1, NEMP2, ZMYM1, B4GALNT2, DNAH5, SHF, CPVL, PATJ, MAGEB16, TFAP2D, APOL5, BOD1L2, ZNF579, MTCL3, LRRC69, SORL1, CACNA2D1, GGT5, ANKRD6, CHID1, C16orf95, MSRB3, STMN2, MKI67, PROZ, PJA2, DENND2A, PITRM1, CR2, ARF1, EML1, WNT11, FBXO7, CARF, SYN3, RSPO2, PRKAB1, SAMD15, LGALS9C, ZFAND5, ABR, LONRF3, TDRP, DIPK2A, CAMK1D, MRAP, KDSR, JARID2, KIAA1217, SEC22C, SLC14A2, PTPRK, SLC22A24, UBR5, KCNJ3, PPP1R12A, CSNK2A3, GADD45G, GATA3, ERICH1, SUSD1, MAD2L1, KLHL14, NID2, BMP2, SLC6A4, CALM2, IRF2BP1, SNX10, SACS, CUBN, RXYLT1, STXBP4, RNF112, SLC25A25, CSF3R, DMRT2, VWDE, NR1D2, TMEM18, OIT3, TMEM92, RAB5C, TMEM266, SUGT1, CNTNAP2, EFCAB5, PCBP3, REPS2, PLPP4, LPAR2, IL1RAPL1, MTMR3, CYCS, NKAIN2, IL5RA, NEURL1, PRDM9, DCLK1, DOK6, HEPH, TTC8, IQSEC1, INSR, LRRC75A, GJA1, SLCO4C1, SLC25A42, FOXE1, DUOX1, PTCHD1, GSKIP, PWWP3B, FBXL18, GIPC2, NUF2, SEC11C, CFDP1, POTEA, CDC14C, CCDC34, SPR, SHCBP1L, ZNF778, MTMR1, ACVR2A, MAP1LC3A, IER3IP1, STPG2, ARHGAP35, RAP1GAP, TNRC6C, TWIST2, TMTC2, ZNF565, SOX1, CCSER2, C4orf46, LCN2, ZNF114, PRKCA, ZNF469, LNPK, CTNNAL1, FAM241A, ZNF608, NPTX2, RND3, ZNF44, MRPS5, KLHL25, EZH2, ANKH, IER2, ST6GALNAC3, NPBWR1, DDHD2, MAP7D2, WNT3A, FAM153A, ADAMTS10, LRRN1, LARP1B, C5orf52, CYTH3, GRM7, EXOC6B, PYY, NUP93, AFF3, USP35, NBN, SFTPA1, ARID1B, CHAC2, CD83, TMC2, IRS4, GNGT2, GPC5, POLR1B, NCOR2, ASB3, CHEK1, KAT2B, MEGF10, NOD1, ACTR3B, ITGA10, CNDP1, DHX15, FAM3C, ESR1, GSE1, CA6, C7orf25, SSBP4, SH2D4B, MED15, PMEPA1, USHBP1, FSHR, LRRC4C, TOM1L1, SEH1L, SAMD13, BASP1, DIP2B, TMEM38B, CDK10, NPBWR2, ARX, EIF1, SF3B5, SVIL, BCL2, STAU2, CCL17, KHDRBS2, WNT8B, DNAJA3, PDZRN4, HIP1, CXXC4, MST1, MLH3, USP45, RHOU, KCNH8, GPR37L1, INTS6, TTC14, DIP2C, NPAS4, EDEM3, AFF2, DISP3, CD109, PTPRQ, FAM151A, PLEKHG1, NR2E3, PHF3, TAFA5, HERC1, AGL, VRK1, GPCPD1, NIPA2, THEMIS, ALG9, BGN, CHST7, SAA2-SAA4, PPP1R8, MTNR1B, NHS, PPA2, YLPM1, VIL1, TRPV4, ST3GAL5, PARD3, DPY19L4, PCDH11Y, MGA, HS3ST4, SHISA3, ANKS1B, METTL21C, FRAT2, SGCD, XPO7, RIPPLY3, UGT8, KIR2DL3, UST, GRID2, DHX37, TMEM132D, RAB11FIP3, ARMC2, GANC, FYN, GPR101, ZHX2, MYL12B, ZC3H14, CAND1, PCDH11X, GRXCR1, CREB1, ABHD2, SLC2A7, HMGN3, NFIA, CTSO, MINAR2, EMC10, AGPAT4, RFLNA, PRR20E, CPEB1, AKAP12, OR9K2, MAPK4, RAP1GAP2, SSTR4, CCSER1, ZBTB42, BCOR, TBC1D16, IGF1, SOX11, SLC39A11, EFNA5, ZNF236, TP53TG3, CD44, SEL1L, TSC2, CST3, PLA2G4A, AGAP1, FGFR3, SV2B, UNC45B, SEMA3C, ANKRD30A, MAMLD1, PPIL4, GET4, CNTN6, TEX2, KMT5A, CYP2B6, EPHA6, CIITA, GPAM, OSBPL8, XPO6, KANK1, PALLD, CWC27, MCCC2, MALL, ZFAND3, SPATA31A7, SEZ6L, THOC2, MUC20, EIPR1, KCNJ13, TMEM86A, TCF7L2, SLC7A10, GABRA6, ZNRF4, TUBA1A, GPATCH1, ATP1B4, EXO1, ZC3H7A, RLBP1, BTBD7, PRKCB, PROP1, PLEK2, TMT1B, DUT, ATP7A, CLIC4, POPDC3, HPSE, NBAS, RNF150, BRF2, GHITM, PSME4, KCNJ8, PDE4A, VXN, CCDC7, CLDN18, PAWR, CXCR4, CRAMP1, CTNND1, BEND4, IFNL2, LRRC3B, WWC1, NEGR1, PRKCQ, MLF1, PTGER4, POM121L12, PGM3, SKA1, S100G, TRAIP, SPATA7, B4GALT3, SLC25A52, CYP26B1, LRRCC1, ZDBF2, NEU4, ECRG4, ZNF573, LAMC2, TGM5, FAM162B, CAMSAP1, NYAP2, EIF5, GATAD1, TNFSF15, TXNRD3, SPATA4, NEK11, CDH23, RPP14, COLEC11, TMEM114, KCTD12, CDH6, TAB2, GRIK1, KRT10, IFRD1, VASH1, ABRA, SH3BP4, PPFIA2, SOX17, RPL39L, MRPS22, SNTG2, NDST3, GDPD2, PPEF2, UTRN, IL17REL, RIPK1, CTDP1, B4GALT1, KMO, ZNF16, PABPC4L, TMEM33, PSG4, PAICS, KLF6, MBTPS2, IL17D, MUC2, SLC7A13, PLEKHO1, PKD2L2, GTSF1L, OR11H12, PPP2R1B, UBE2D3, MCFD2, SLCO3A1, SPINK5, CNKSR3, SYNJ2, KRABD4, FOXB2, RSPO3, CGGBP1, SLC35F3, TMPRSS11F, CCDC17, WNT5A, KCNE4, EID2B, GRP, TAFA2, TENT5A, SPANXN1, C10orf53, SAMHD1, ZNF41, GJA10, CFAP20, ADD2, NCAM2, CSNK1E, KCNK9, PLXNA1, CNTN5, PXDN, PEBP4, SPIC, NECTIN1, CREB3L1, XXYLT1, PKD1L1, PRKACB, FBXO31, TPO, COL9A1, EBPL, BCL6, TSPAN9, KRABD5, DNAJC11, RRBP1, GLI2, FSIP2, NCAPD3, RIMS3, GNB5, HMGN5, XRCC2, IPPK, SLC22A1, DOK5, FSTL5, PARP11, SVBP, CUX1, EPB41L5, SOX8, ECT2, ZRANB3, NMBR, PGRMC2, FAAP100, GAS6, BANK1, RGMB, GABRA1, SH3TC2, WBP2NL, PLS3, AAMDC, KIF26B, MYO5C, OR4C15, ATP11B, PPIAL4D, RNF38, FAM135B, TBX5, DMD, MEPCE, JADE1, PROSER2, PSTPIP2, KHDRBS3, MAT2B, ERCC4, NUDT12, SPIN4, TERT, TRIML1, AP2A2, ROBO3, PRKCG, EDNRA, EIF5AL1, MORC4, LIMA1, DDX18, LDLRAD2, C8orf34, ADCY1, TLR9, ARHGEF28, PES1, HDAC8, RAB39B, CDH7, PRICKLE2, ELAPOR1, C12orf71, SBK1, ADGRV1, ADGRL3, ABCD4, CHCHD6, RTN3, ASB2, F13B, GRB14, TBL1XR1, CHL1, ARHGEF18, FKBP5, PRR20C, NINJ2, PIF1, AMOT, SLC39A10, ADCY8, PGPEP1L, ACSBG1, ZNF214, ZNF787, IQCF2, MAPK10, TRIM14, TOX, RBL2, BRINP2, LRP1B, ODF2, RNF182, RHEB, OVCH1, RBMY1F, SLC6A7, SORBS2, PTBP2, ADPRHL1, AXL, UNCX, RUFY2, BZW2, TBX15, CPE, DENND3, RAPGEF1, NDUFAF6, GRAMD2B, LCORL, IRS2, ZNF486, SLC12A7, ZFP2, ZNF609, VAMP7, HPSE2, GRIA3, FLVCR1, SLITRK6, WFDC11, LPL, VPS53, DDX42, SMYD3, GDPD1, ZBTB49, EVA1A, DDR1, SARM1, MACROD2, TRIP13, STRN, MAP1LC3C, ARL6IP6, AFG3L2, BCHE, SULF1, MYO7A, NUDT22, MISP, CHMP1B, BRWD3, LAMC1, AKAP11, DESI2, GBE1, SPATA17, ZNF273, SYT2, CCDC91, ENTPD3, GABRG2, CBX1, ST3GAL1, NECAB1, N4BP3, SALL1, MEGF9, SPTSSA, GSAP, ZNF714, CDH3, HSD17B13, SULT2B1, EVX1, TRPC4, ANP32A, ALCAM

Column: supp_gku1186_nar-00699-x-2014-File011.xlsx-mut_2hrs-Gene_Name
Caption: SUPPLEMENTARY DATA
Genes (1170): CXCL5, UBAC2, TRIM8, PLOD2, PGR, MRPL1, RNGTT, PPIB, PGAP4, FRMD5, ABLIM1, PLCXD3, DPY19L1, ETV1, B3GALT2, LIPG, CWC22, EIF1B, L1TD1, FANCF, FOXD4L4, KLF5, NOSIP, ITGB8, CEP112, ZSWIM6, POFUT3, MAP3K13, OR4E2, ADCY8, CCDC178, MMS22L, LRRN1, PADI1, ARHGAP18, MNAT1, GABRG2, NOVA1, FTO, LTBP2, SYBU, TMEM52B, FAT1, AREG, NXPE4, NTRK2, PIK3CG, SLC2A8, HTR7, TMBIM4, ZBTB40, IGFL2, ADRA1B, MARCKS, ATXN1, ATP6V1C2, GALNT17, RAG2, RAP1GDS1, IL21, NUDT12, RHOB, RAB3C, SIRPA, ADK, TUSC1, B4GALT6, CASP12, FASLG, VTI1A, ANO4, PLXDC2, SPMIP2, C16orf54, ATP8A2, ACTR3, PIK3C3, PLB1, VGLL3, TMX3, RFX8, MAST4, ZNF608, DYRK1A, KHDRBS3, AGBL4, DAB1, ASAP2, MICAL2, SETBP1, EHF, GAD2, GRM7, NEDD1, STK38, PRDM1, MAN1A1, ARHGAP35, BMP7, PKDCC, TRIM69, TRO, UGT8, TNFSF8, PHACTR2, TMEM168, NRP2, OPTN, SLC35D3, MRPS30, GNA14, OSR1, MUCL1, KLHL31, DNHD1, NAA20, SLC4A4, MAT2B, LRP1B, C9orf152, SEMA6A, ITPR2, SH2D4A, LAMA2, SOX6, USP10, HMGB2, DDHD1, FAM241A, TMTC1, RBMS3, ZFP36L1, SH2B2, TES, FZD7, ZFP36L2, BPY2, SNRPN, RRAS2, SYN3, FOXP2, AHR, AP4E1, RALBP1, DPP6, DSP, TMTC3, ZBTB10, FRMPD4, RUMY1, ARHGAP12, KLHL14, ATOH1, ASPH, AHNAK, KLRG1, CXCR2, LMLN, GRP, KRT39, PRSS2, HERPUD2, CDH2, SNX2, KSR2, MAGI1, SHB, WDR11, RARB, DUSP1, PRSS23, CHORDC1, FAM184A, TMEM65, PRDM2, CEMIP2, BATF3, FNDC3B, SMTNL2, DYSF, KRT76, TECRL, IRS1, AKAP13, PRR16, DAP, HERC1, TINAG, UACA, TMTC2, FSIP1, EFR3A, MACC1, B3GNT5, DNAI1, CSTF2T, THBS2, NAALADL2, EBAG9, RARS1, PATJ, UTRN, CERT1, VRK2, FNTA, SLC8A3, PDGFD, NADK, JARID2, IL13RA1, EXTL3, ATP6V0D2, TPBG, SLC16A1, EPHA4, MICA, SMPD1, NALF1, SLC2A10, HEXIM2, STK17B, BMP4, WWOX, BMPR1B, DUSP16, MCCC2, AGGF1, OXR1, DKK1, CHI3L1, GRIK2, COG6, CSGALNACT1, ENAM, NSMF, DPT, OLR1, ITPRID2, CNOT4, MYH1, IL1RAPL1, ST6GAL2, FOXK1, SLC1A3, CYP26B1, NAV3, NEK10, IGFBP3, FEZ2, SORCS1, HMHB1, SUGCT, PACRG, C1orf87, GNPAT, RHBDD1, SAMD5, CDKN2B, ATP23, CD3E, MYO3B, ANXA3, PIK3C2A, TSN, NUDT5, AGMO, PPARG, PLEKHM3, LUZP2, CCDC39, TGM2, TRIB1, NPAS4, SLX4IP, TRIB2, OR5P2, MALL, EAPP, MAB21L2, WBP4, GOPC, THADA, CDIN1, DOCK8, CDH18, GJA1, P2RY1, DACH1, XIRP2, RGS6, OR4F3, NKX6-1, LYZL1, ASMT, CYP4A11, KCNJ8, BCAT1, TAS2R41, SOBP, VEZF1, KLRC2, HEPN1, ACO1, UBE2E3, MEX3C, LINGO2, SLC66A3, VCX3B, LRP12, SLCO6A1, ROCK2, SLFN12L, AGR3, AKAIN1, CAVIN2, PLIN2, VIPR2, RTN4, SCARA5, NRP1, PARD3B, SLC6A20, AUTS2, WIF1, PRR5, LMBRD1, DISC1, FOXD4L5, GTF3A, HMGA2, PDE10A, ZRANB3, BBS5, SYT2, PLCE1, RFC3, POGK, SIGLEC16, LIG4, APLF, SLITRK6, LYSMD4, TSLIG3A, REP15, UNC13B, SEMA3A, EXOC4, LYRM1, ITPRID1, LRGUK, MYC, ARAP2, FIBCD1, SLC38A2, KLHDC4, P2RY10, DLGAP1, TIPE3, PLCB1, ARHGAP32, SPIDR, WDR70, MCOLN3, CAB39L, SNTB1, LRRC58, SKAP2, CCDC85A, EVA1C, ST18, KIF13A, UNC5C, KIT, KCTD7, UNC5D, CLOCK, DCLK2, RANBP3L, DAD1, PLEKHG1, ZDHHC3, SNTG1, ANKRD29, GASK1B, CYP26A1, FAM169A, SORL1, ABHD6, NYX, RHCG, SERPINB5, APBB1IP, CYP2R1, EEA1, MBD3L3, GPR63, NEDD4L, ZDHHC17, VSNL1, TSPAN13, PTPRR, RUMY4, CTNNA3, C1D, TENT5A, SREBF2, POM121L12, CMTM7, PMFBP1, DIO2, ATP6V1G1, RGL3, ITIH2, KLF12, PRKAA2, ROCK1, PDK1, TPRG1, FILIP1, AGTPBP1, MAS1, ATL2, CACNA2D1, LSMEM1, CHAC2, IDO1, TLE4, RBFOX1, PUS7L, FAM177A1, CD40LG, FAM50B, RANBP10, ASH2L, HMX1, KBTBD3, HTR1F, ACVR2A, ANXA4, ZNF350, MYH4, RALGAPB, TIAM1, PDE8A, FHOD3, USH2A, SETD4, NYAP2, AQR, ANKRD34B, MBL2, KCNMA1, KIF17, NAALAD2, GRIN2B, PHLPP1, SCHIP1, GREB1L, LRRC70, HOMER1, SPTSSA, SRBD1, ACER2, RNF152, TCF4, ZNF675, EHD4, UST, SPRY1, C18orf63, JPH2, DRC1, CDCA7, ARID5B, SPTBN1, DAPK1, CNTNAP4, IZUMO1R, GATA6, UBE3D, FOXJ3, STOML3, SMAD1, VAC14, KRABD4, NR3C1, ZFP64, NRCAM, HSD3B2, PREP, FN1, CCNF, SMYD2, GATA3, HDGFL1, TLE1, CYP4A22, KLRC4, TUT7, STARD13, CRADD, NRXN3, PLXNC1, SPMIP3, SORCS3, KCNV1, SALL3, KRR1, SGSM3, ERAP1, OLFML3, KCNS2, HNRNPD, SH3GLB1, IFITM2, RETREG1, SLITRK3, RESF1, CDC42EP3, ROBO2, PTPN14, GCNT3, VAV3, S1PR1, GPR15, MED13, HS3ST3A1, AMIGO2, JAG1, SLIT2, POU2F1, IQSEC1, ADD3, ARMH1, KRAS, LAT2, AKR1E2, CDRT15, EDA2R, OR10V1, NCALD, EFNA5, PPFIA2, ABCC2, ARL4A, SGCG, SLC22A11, GAL3ST2, ID4, VGLL4, CDH8, MANEA, ENPP7, RAPGEF4, RAB38, NOP14, VSIG10, CCNH, ETS2, NACA2, CTNNB1, XYLT1, PALM2AKAP2, SLC6A18, GATB, PISD, CYB5R4, TBX3, NSMCE2, MAP3K1, PRICKLE1, SNX27, ZXDB, DEK, KCTD10, GLDC, SAV1, FAM13A, PDE1C, MEF2C, FASTKD1, MUSK, ITGA9, ARL4C, CHMP6, GPR37L1, KDM4C, NR5A1, ARPC2, CDC7, YWHAZ, MAPRE2, MBIP, BORCS5, BRIP1, DIPK2B, NLGN4X, FOXP1, ABCB11, SPINK8, CASD1, BMAL1, KAT2B, SMG7, LHX8, ATF7IP2, SENP1, CD180, TGFB3, CYP24A1, SLC16A11, F7, YAP1, MYO10, CGGBP1, C14orf39, EDIL3, ILDR2, TMEM45B, SATB2, JKAMP, NINJ2, ABCC4, TRIM44, NUDT15, BMERB1, CROCC, PARP8, HERC6, ZFAND2A, CPQ, MYBPH, ACTBL2, CXADR, SATB1, ARHGAP42, RFTN1, DHRS7C, BANK1, MSR1, NUDT9, DAAM1, TMEM182, LRRC7, CTXN3, F3, DCBLD1, THUMPD2, HTR1E, NPNT, CATSPERB, KLF10, APOB, OR11H4, ZNF217, DNAJC10, FBXO32, SH3GL2, ALX1, FOXA1, BMP2, TMEM200A, SEMA3C, ATP2C1, PRTFDC1, LAMP3, ADIG, ADGRL3, IL6, CRISP1, EGFR, KRTAP5-1, LRIG1, LRPPRC, MSX2, SLC4A10, NECTIN1, CDH17, KCTD4, HIVEP3, RANBP9, KIF25, GDPD4, FMNL2, RASSF10, CEP97, HAS2, TXNRD1, USP38, LNX1, ADAMTS12, COL4A2, CCDC34, POU3F4, LHPP, LRMDA, MYO18B, PAK2, IFRD1, FZD5, POU5F1B, SPAG17, GNG5, UBIAD1, FOXI3, TMPRSS5, STXBP5L, MAGI3, C6, NSUN6, MMADHC, BCL2A1, KIF21A, TP53TG3, SP3, ID2, PUM3, LRRTM1, SPATA31D1, CDH10, IL6ST, FGFBP3, COX7C, KRT18, RAB8B, ENTREP2, NDUFA8, TUBGCP3, DUSP10, ZNF860, KCNA4, DCLK3, PIEZO2, PTPRG, FBXO48, TMEM177, TGFBR2, EIPR1, IRS2, BAAT, CCNYL1, LRRTM3, KCNJ1, UGT1A1, TMEFF2, NEUROD1, TOR1AIP2, MMP23B, IL15, YTHDF3, MOAP1, DMD, CEP76, BPY2C, PITRM1, DNAH6, IFT25, NLGN4Y, ERRFI1, WNT16, SIX1, API5, MAP1LC3C, TPR, ZC2HC1A, TCF12, NDUFA12, ZNHIT6, DTYMK, IL2, SYNE3, CRPPA, ECHDC1, NUTM2F, KRTAP19-7, ST3GAL1, IFFO2, MCC, PCNX1, CILK1, CSMD1, TRIM49D1, UTP25, SLC38A1, TMEM200C, PGM3, CCDC73, CRIM1, TRPM1, IER5L, UGT2B15, CAMK2D, SIL1, ICE2, DSC3, ZNF227, LRFN5, NIPBL, SPRY4, MAGEC2, PRR18, NBAS, FAM53B, SUSD4, TWIST2, ZBTB17, TERF2, ZPBP, PCDH7, SPACA5B, CYLC2, ESRRG, CTTNBP2, TRIM40, LYPLAL1, ARHGEF7, PLAAT3, SCLY, TAB3, TPO, SNX16, ABHD2, STXBP6, SLC25A30, ARHGAP29, PHF3, SLC14A2, ADGRL1, LAMB1, TMEM196, VSIG4, DLK1, ABCA1, NR4A3, BCKDHB, RSPO3, UBE2E2, FBXO47, POTEA, TNNI3K, KLHL20, NAMPT, SQOR, LRRC4C, PDK2, ZNF804A, ALDH3A2, TYW3, LRATD2, DDX31, TTC36, IGFL4, SUSD2, KLF4, RGS9, RNF32, CA10, ARHGAP25, RUMY2, MSX1, CYP4B1, MKRN1, LAMA3, DRD2, RAB4A, MBD3L2, SPATA31A6, CPXCR1, ZNF430, IRX1, XKR6, ITGA2, NR3C2, ACTN4, CDKAL1, ATF7, CMC1, KCNIP4, AEBP2, PLCB4, SOWAHB, PDE3A, MPP7, ARHGEF37, LLPH, EMP1, TAX1BP1, ARHGAP24, COBL, MYCN, BPY2B, HS3ST1, PABPC4L, CNGA3, MAP4K1, NRXN1, SPEF2, DPP10, TCEAL1, DACT1, TBC1D9, GPRC5A, MUC5B, GRIA2, SLC25A36, DUSP4, SPTLC3, VSTM2A, NFATC2, FAXDC2, KDM5D, SERPIND1, TPP2, CAPZA2, ST8SIA1, CASTOR2, MAPK9, NRSN1, ENC1, C12orf56, DOCK10, SCAMP5, OTC, ALK, CUL3, TMEM174, UGT2B10, STT3B, HMCN1, NAP1L1, COL21A1, ZNF703, CDC42BPA, NAB1, KIAA0040, CDC6, STIM2, CDX2, CMIP, EML5, SPAG8, METAP2, PYGB, PXDN, GNAI1, RDX, PLPP3, PDE1A, PTDSS2, TANGO6, PLK3, SCNN1B, TTC13, TGIF1, NIN, BTD, BRINP3, CHIC2, CHIC1, RGS18, BUD13, GRHL2, CYP2J2, RAD23B, HMGCR, FLRT2, CD160, RGS3, FCER1A, TARS1, C6orf141, ITGB1BP1, RNF43, KIF5B, CHN2, SLC39A10, SPP2, RND3, TTC17, NMBR, TBL2, BPNT2, C4orf33, PARD3, PARP14, SAXO6, WDR5B, PNPLA6, RSRC1, ANKRD22, PARD6B, SOX9, SUB1, PSMG2, UVSSA, PRSS3, SLC35F3, SPAG9, STAMBPL1, CTIF, CTNNA1, AFF1, ERCC6L2, DOCK4, MAMDC2, DDX10, RGPD3, RERE, EXT2, SLC30A10, ETV5, PLA2G12A, KCNIP2, CHRM5, CADPS, SLC2A5, ANKRD17, SPNS3, THOC2, KIF16B, FBXO15, TMEM252, CHLSN, CTDSPL, SPTSSB, DCDC2, KLRC3, SFTPA1, NR5A2, LCLAT1, LRATD1, LPP, RIPK2, B4GALNT3, MSI2, MEX3B, AKAP12, PRR5L, DSG4, KCNA1, MIER2, CHRDL1, PIAS1, SARAF, RAD51B, CDH11, SYK, RORA, PITX2, GPR32, GNG2, GNPDA2, OR5H15, ACAA2, PRIM2, ANKRD55, GPATCH1, SHH, TBX2, NR4A2, COL1A2, EDARADD, PHLDB2, CSNK1G3, SETMAR, IPMK, TANK, GCFC2, BCL10, FSTL5, RPTN, LGALS8, PTPN12, DKK3, WASHC3, PTPRB, HECA, SLC30A8, SMAD7, MOBP, HHIP, KHDRBS2, SPHKAP, F2RL1, LPAR6, ECHDC3, FSBP, RASSF2, BCL2L10, IL20RA, CBLB, TNFAIP3, DMRTA1, SELPLG, PRDM10, USP12, TCF7L2, CAST, NCAPG2, PIK3R1, DDX59, FOXN2, TMOD3, C19orf12, TSPAN8, BICDL1, ROBO1, ZNF638, NOC4L, RDH14, RTN1, HUS1B, CYLC1, EPB41L2, TMEM117, HRH1, ZNF726, SIPA1L2, RPA3, DAOA, TOX, SYNE2, CCN4, GRIK4, PRAG1, ASB4, SPON1, RASGEF1B, FGL1, ASAP1, RAP2B, TRANK1, SPATS1, LRRN2, KCNN2, SLC16A14, PSMC1, BDNF, OR10AD1, BMPER, SP5, SGMS1, CA8, DOCK5, CCR1, AGXT2, FSIP2, DMRTA2, TRIM24, IGFL1, SH3BP4, SLCO1C1, ZFHX3, EDAR, AHRR, VPS54, ANO3, APPL1, TANC1, CMTM6, SLC19A2, SYTL2, DIPK2A, ADGRG6, KCNJ3, SH3BGRL2, MMP16, HHAT, PTPRJ, COL4A1

Column: supp_gku1186_nar-00699-x-2014-File011.xlsx-mut_9hrs-Gene_Name
Caption: SUPPLEMENTARY DATA
Genes (245): CDH8, ITGB8, BCAT1, PXDN, ASAP2, UVSSA, DYSF, SLC30A10, PRR18, CDH18, DACT1, SCGB1C1, MUSK, PPFIA2, FBXO48, TMEM168, RFPL4B, ARHGEF37, AKAIN1, PLA2G12A, BMAL2, CASP12, SPATA31C1, AREG, NR3C2, HERC6, VCX3B, SNTB1, CDX2, MCOLN3, SIRPA, FSIP2, CDC42EP3, MRPL1, BMPR1B, BBS5, POFUT3, STOML3, PCNX1, ZSWIM6, KRTAP19-7, ZNF638, ASMT, DMD, PRICKLE1, LRGUK, HCN1, HOMER1, SPRY3, NTM, RASSF2, P2RY10, VGLL3, FNDC1, CCDC85A, RARS1, ATP6V0D2, TMEM182, NALCN, NIPBL, MAS1, SYK, CDH11, HMGCR, TANK, FTO, NUTM2F, HTR2C, KHDRBS2, POU5F1B, IGLON5, TMC5, SLIT2, FAM174A, SATB1, TMEM177, SLC25A30, VIPR2, THUMPD2, CEP128, APLF, MEP1A, UGT8, NAB1, ROBO1, TPTE, ENAM, SH3BP4, CHAC2, FASTKD1, TXNDC16, ENTREP2, NSMF, PLXNC1, VRK2, TGFBR2, PCP4, OTOS, NECTIN1, KLRC2, IL6, PARP14, HHAT, CMAS, PPP2R5A, CWH43, ARHGAP12, FSIP1, KRR1, ITGB1BP1, PLAAT3, SUSD4, BMP3, SPATA31C2, SETBP1, ADD3, DPP6, CTXN3, DKK3, CTIF, THEMIS, ARHGAP25, TRIO, PSMD14, GASK1B, TCHHL1, CYP26A1, FAT1, MSR1, KIF17, NPAS4, SOX1, KBTBD3, RBFOX1, CDC7, DEFA5, CD164, AHRR, KSR2, NAP1L1, ACP3, FHOD3, ZNF716, NMUR2, PALM2AKAP2, ALDH1A1, LHX8, SPRY4, LRRIQ3, ROBO2, KLF10, CDH2, TMEM45B, FRMPD4, EPHB1, APOB, SRPK2, KRABD4, CCDC66, PODXL, ARL4A, MAP2, ADGRB3, ST8SIA1, HAS2, RDX, KLRC4, AEBP2, SLC2A5, FASLG, SLC2A10, PRR5L, WBP4, CATSPERB, IPMK, METAP2, GABRG2, IRX1, ADGRG6, HHIP, CSNK1E, IRS2, GLUD2, HERPUD2, THADA, DCLK2, RAD51AP2, GAB2, RORA, LYZL1, ZNF675, ALK, ART4, KIT, MUC5B, ZNF717, AKR1E2, CYP26B1, TGIF2LX, MAST4, PCID2, CADPS, GNG2, CAB39L, AUTS2, RAB8B, STK38, SATB2, LSMEM1, EMB, PLXDC2, SLC39A10, STXBP5L, COX7C, PCDH7, KIF21A, JAG1, TRIM44, PTPRH, PLK3, PLCB1, TGM2, TTC13, MEIS1, TMEM65, XIRP2, KLRC3, SLC66A3, AGMO, SPAG9, SMYD2, ALDH3A2, RAB38, CUL3, CXADR, STC1, MED13, ST6GAL2, MSX2, RRAS2, RANBP10, EPHA4, DIPK2B, SYBU, DAOA

Column: supp_gku1186_nar-00699-x-2014-File011.xlsx-mut_0hrs-Gene_Name
Caption: SUPPLEMENTARY DATA
Genes (480): THADA, CHGA, NKAIN3, ART4, ACO1, CDH11, SH3GLB1, NXPE4, FOXP2, DMC1, TMEM182, BMP3, LIN28A, EHBP1, AGPAT4, DOCK10, SFTPA1, RNF152, PRR5L, UBE2E3, FBXO38, ALX1, ETV1, SGCD, HMX1, VGLL3, EML5, BBX, ZDHHC17, AP2A2, ATOH1, VRK2, NOX3, EDA2R, CTNNB1, SPIN4, ZPLD1, MGAM, SNTB1, PPFIA2, PCLO, WDR11, ZNF430, HTR5A, CHM, CEACAM19, DAB2, LRFN5, PIK3CG, FASTKD1, FUNDC1, SPRY4, VCX2, C16orf54, SNRNP35, NBAS, GGT1, SPNS3, ACP3, NUTM2F, ZNF573, MRPS14, FRMPD4, RGS22, MAS1, SLC2A5, VSTM2A, SPPL3, OLFM3, XIRP2, FCMR, ABCC4, PLA2G12A, MAP1LC3C, BCL2A1, PACRG, ZPBP, TBX3, MOAP1, PCSK2, RSRC1, RCHY1, DCAF12L2, P2RY6, SIPA1L2, POFUT3, PDCD5, TPK1, NOP14, LPP, PTPRJ, DYM, PRRG4, TMEM132C, MAB21L2, AHRR, POM121L12, CSNK1G1, TGIF2LX, SLIT2, FSTL5, ARHGEF37, ANXA10, TEX13A, DSC3, TPBG, LCOR, KLHDC4, OR1L3, HCN1, FAM161A, NPAS4, BRSK2, EN1, COL25A1, GPM6A, KITLG, NR3C2, HERPUD2, SCNN1B, COBL, DEFB126, ITGB8, SLC13A1, ATP6V0D2, KLF5, ATP11B, P4HA2, ADGRG6, TSPYL2, ATF7, MBD3L3, ATP8B4, SMIM14, PARP8, ENAM, AARSD1, SNTG1, CYB5R4, SMPD1, SERPINB5, ZYG11A, MYT1L, SRD5A3, DCDC2, TNP1, ARB2A, DDX53, BBS5, MAST4, SNX18, PRIM2, SPHKAP, ASAP1, CGGBP1, FGL1, HERC6, CD82, PHLDB2, THEMIS, PLK3, DHRS7C, RPS6KA2, KPNA3, ITGA11, CXADR, UNC5D, MVB12B, ZBBX, ZNF724, SPINK6, TMEM132B, APLF, FBXO11, AGMO, ZNF638, DYSF, FAM20A, LRATD1, MYRIP, SIGLEC16, KCNJ3, PPA1, TINAG, CYP4B1, SEMA3A, MSL2, NALF1, MARCKS, N4BP1, DPP10, GON4L, CHAC2, OR4F17, NR3C1, TECRL, IL18R1, EPHA4, SPATS1, C1orf87, PRR18, IL13RA1, ARHGAP18, POU3F4, TFB1M, ARPP21, ZSWIM6, ASCC3, TRPM1, SYT2, C4orf33, GDF10, SIX1, SLC16A14, AREG, BPNT2, ROBO1, C19orf12, BRINP3, USP40, NMBR, SLC39A10, ESRRG, ASMT, UNC13C, PSAT1, IRX1, C10orf90, CYLC2, PLOD2, SLC30A10, GPR157, BSND, ARHGAP8, RAB3C, QKI, FAXDC2, C9orf72, TGM2, RASGEF1B, SGCG, PARD3B, SLC25A30, SLC38A1, PTPRU, SLC16A7, PRKCB, NCOA7, MBD3L4, RRAS2, IL4R, DMD, UCN3, ABCA8, SQOR, HDGFL1, TRIM44, MUC15, LRTM1, PDCD7, THOC1, KCNJ1, STX2, DOCK3, ANO3, MICA, GRTP1, ARAP2, PDGFD, GRIA2, PDK2, SWAP70, CDH18, GATA3, WASF2, MMUT, NT5C1B, MAP3K15, OLA1, BUD13, HEPN1, FAM174A, CHODL, TIAM2, ARHGAP12, FBXO48, HTR1B, ICE2, GPC6, STOML3, KCNIP4, HAND2, SESTD1, ZXDB, NMUR2, MECP2, PSMD7, UCHL1, PGRMC2, NOC4L, SORCS1, FANCF, MYLK, ABCB11, BRIP1, SLC2A13, SYN3, PHF14, TMEM168, ARHGAP24, KIF17, SRBD1, MBNL1, AGBL4, AMER2, MUC5B, IER5L, ZNF608, DENND1B, CENPVL1, TMEM65, DIPK2B, PHOX2A, DNAJC3, NAP1L1, NXPH3, SOX9, MYOCD, CERT1, TMTC2, ADRA2A, NRG3, APOB, CACNG7, ASXL1, CMAS, SORCS3, ADGRL1, KCNK2, ALKAL2, CCDC85A, CHLSN, NRP2, KANSL2, FBXO47, S1PR1, PDE3A, SNRPN, CRISP1, KBTBD3, MCTP2, MBD3L5, HMGN5, ANKRD34B, DCLK2, SLITRK1, OPTN, IDE, URAD, RAG2, PLXDC2, RFTN1, RGS18, BAG3, SCGB1C1, FOXK1, ADAMTS3, ROBO2, HOPX, PAPSS1, RHCG, SATB1, LRRC23, MBD3L2, UNC5A, BTG1, DAP, MOSPD2, NCAPG2, ZNF703, SPEF2, HRK, TOX3, CYLC1, TMEM45B, KAT2B, PABPC4L, LHPP, GPR32, NME7, KLF10, DGKB, KRTAP19-7, CNBD1, COL21A1, CRPPA, JPH2, TRIM49D1, MUSK, ZC3HC1, CDH2, PARP14, VCX3B, ADGRL3, PGAP4, TBL2, PPP2R2A, LAMA2, MMADHC, ACTRT3, C18orf63, ZNF101, TRIM48, CBLB, OCIAD2, MEIS1, DPP6, MPHOSPH6, HOMER1, ATF7IP2, RALGAPB, SLC2A14, CCDC71L, ASH2L, CNOT4, GRAMD2B, IRS2, LHX2, PRELID2, CPXCR1, KCND3, MMP8, RBFOX1, SLF1, PCDH7, MBL2, CD180, TPP2, PTBP2, SLC35F3, RAB38, SCAMP5, LRRN2, RTN1, UBAP2L, DLGAP4, ADGRB3, SDR16C5, STON2, ACTN4, KRT76, MATCAP2, ESRRB, KHDRBS2, BMPR1B, IRS4, IL1RAPL2, MAGEB2, TRANK1, CXCR4, PPP4R3C, CHRDL1, LTBP2, MSR1, UGT8, TRIM8, PCP4, MANEA, FGF20, B3GALT2, TMX3, ZNF169, NYX, SLC30A8, SPTSSA, MAGEB16, PLCB4, GRXCR1, SETBP1, UGT1A1

Column: supp_gku1186_nar-00699-x-2014-File013.xlsx-WRE_and_Helper-2_hours; supp_gku1186_nar-00699-x-2014-File013.xlsx-WRE_and_Helper-Unnamed_8
Caption: SUPPLEMENTARY DATA
Genes (6): RHOB, SP5, GADD45B, RHOU, CDX2, AXIN2

Column: supp_gku1186_nar-00699-x-2014-File013.xlsx-Helper_Alone-2_hours; supp_gku1186_nar-00699-x-2014-File013.xlsx-Helper_Alone-Unnamed_8
Caption: SUPPLEMENTARY DATA
Genes (26): ZBED5, HOXA11, HNRNPA0, LSMEM2, PPTC7, SRSF6, H4C12, CDX2, ZIC2, MARCKSL1, RHOU, DDX28, SOX4, OPTN, TMPRSS4, H1-2, MRPL17, AXIN2, GASK1B, ZFHX3, WDR74, H2AC20, H4C11, DUSP6, TGIF1, LGR5
